Paper: PMC7360789
Source: Rummagene, which extracts columns of genes from supplementary tables. Genes are given as human symbols even where the study used another organism, and not in the table's order.

Column: fped-08-00373.nxml--Gene
Caption: small subset of cases, can directly lead to human diseases, known as repeat-expansion disorders (**Table 5**)  Examples of Repeat-expansion disordersHTTARATXN1ATXN2ATXN3CACNA1AATXN7TBPATN1JPH3FMR1DMPKCNBPFXNC9orf72CSTBPABPN1
Genes (17): ATXN3 HTT ATXN2 CACNA1A FXN DMPK ATXN1 ATXN7 C9orf72 AR ATN1 CNBP CSTB JPH3 FMR1 PABPN1 TBP
